Source: Rummagene, which extracts columns of genes from supplementary tables. Genes are given as human symbols even where the study used another organism, and not in the table's order.

Genes (26): ZFYVE28 CBLB FER PTPN3 SOS1 SNX6 SHC1 SPRY1 EPS15 ERBB2 SPRY2 PTPN2 APP DOK1 STAM2 RAB7A DAB2IP RHBDF2 PTPN18 CBL ERRFI1 ADAM17 RHBDF1 PTPRJ GPRC5A HGS
Column: mct-23-0218_supplementary_table_s7_suppst7.xlsx-Sheet1-Unnamed_1
Caption: STRING protein-protein interaction confidence scores for EGFR and the other 26 genes identified in the enriched GO term "regulation of ERBB signaling pathway" in CUTO28 crizotinib vs DMSO pY phosphoproteomics  Click here for additional data file

Genes (921): EEF1D CLDN3 HIPK3 ZBTB32 EPB41 IAH1 AHCY RCC2 SRSF2 NSFL1C USP15 NUDT21 CSRP1 APBA3 YBX1 RPLP2 SRRM2 PTK2 SMAGP FGD4 EPB41L1 DNAH6 MAP4K4 INSR NAALADL2 SLC6A6 TFRC ZC3HAV1 CBLB SECISBP2 ITGB1 PLEC SERPINB1 ABCC3 ARHGAP5 LCK ANKS1A STAU1 TAF15 RIGI SLC6A12 STX5 TPD52 GPRC5C EPB41L2 ABCC4 KRT8 CUX1 NUB1 CALU PLEKHA5 ZC3H18 TTC12 RNF19A AHNAK PGM1 CCDC88C EPHB3 APBA1 DDX3Y ABCE1 GLUL EPS15 DBN1 GDI2 MARK3 YLPM1 SCAMP1 EPN3 CBR1 TACC2 SHC3 SAMD4B STX4 TC2N MTMR10 SHB CPSF6 FUS GAK PTPN2 WDR13 IFT140 EPHA2 SPTBN2 MARK2 GPSM3 SNX6 PACC1 EYA4 RAPH1 HNRNPU RGS22 FHIT NECTIN2 WIPF2 PACSIN2 R3HCC1L GPD2 SH2B1 SBF1 IRS2 ADGRG6 LPP HRNR FIP1L1 SDC3 EMD IPO13 CASKIN2 GNPNAT1 BCR LRCH3 NUCB1 AKR1B1 ABCC1 NECTIN3 ZDHHC18 BANF1 PLPP2 VIPAS39 OAZ3 CNN2 SND1 PXN NRP1 TNK2 CLINT1 DSC2 RPL36A TAMALIN CFAP47 TMC4 ADGRL2 SACK1H ERBIN CUEDC2 PPP1R13B KIAA1217 RBM14 LASP1 SYK BID MAPK13 HNRNPL PTPN6 TXNRD1 RAB11FIP5 FRK ATXN2L HNRNPUL2 CPD ARHGEF10L SH2B3 PSME2 ARHGAP32 XPO1 RPS3 MST1R DDX5 DGKD PTPRK USP34 SAFB2 RBCK1 SLC38A2 RUVBL2 ATF4 ICOSLG PRP4K MISP U2SURP DBNL MUC21 CDCP1 KDR ATP8B1 MPZL2 GPRC5A CGN MAPK12 RELL1 ATP2B4 DAG1 PDCD5 SPRED2 ROBO1 CEP164 OSTF1 HNRNPH3 LAMTOR1 GART CTTN LMNA ACLY ARFGAP3 ORAI1 FLOT1 ACSS3 EPN2 UGDH ZNF578 FERMT2 CRB3 ARHGEF16 PDHA1 CEP170 BAIAP2 DYNC1H1 ADD1 SDC4 LIMCH1 GSDMC CRCP NARS1 GOLGA4 APC ANKRD26 GAREM1 ARAP2 CA9 RALGPS2 PTK6 IGBP1 REPS2 SLC7A11 ATIC RPL23A RASA1 MFAP3 NPY ZC3H13 TXNL4B HSPB1 FH EML4 MARVELD3 MYO18A HNRNPM PRRC2C PPP1CB MTSS2 ZBTB1 PLEKHA6 SF3A3 MAPK14 EHBP1 DNAJC17 TES PYGB SPATA2 DGUOK PPP1CA GTF2F2 TANC2 NUP35 PIN4 TJP1 RECQL4 AHNAK2 DOCK9 PIK3R2 RAB35 CHUK IFNGR1 NAMPT PPP1R18 HNRNPUL1 PDLIM4 TXNRD2 MPG CNN3 STXBP6 SRCIN1 EIF3I FAF2 CDH1 BMPR2 ADGRL1 SLC1A5 RIPK1 S100A11 DCXR ZHX1 BAZ1A MPRIP PLCG2 HGS TPRN NECTIN4 UBASH3B ZNF185 AKNA PAPSS2 TFG PRAG1 DENND1A FER ENAH YAP1 CFL1 TENT4B FOXK1 EGFR PIK3C2A DLG3 EEF2 VPS29 CTNNB1 MUC1 DDX3X LMO7 SPATA31E1 UBAP2L CTNNA1 OTUD4 TULP4 AMOTL1 TUBB CEP89 OCLN CMTM4 ZDHHC13 CCDC120 CYSTM1 PSMA6 ARHGEF2 RBMX DNAAF4 IQSEC2 CD2AP TDRD3 RNFT2 ABLIM3 TLN1 VTI1B CAPN2 SLC35E1 BACH2 CDV3 CCDC9 VCL MICAL2 TRIM25 ACTN1 CRYZ SH3BP2 PIK3R1 ZDHHC5 ARHGDIA EFNB2 PTBP1 BST2 EPB41L5 GRIK2 INPP5D ATP6V0D1 INPPL1 ZNF808 CBARP GRID1 SPTAN1 UBA5 PKN2 PLIN2 ACTR3 TBCB RPS21 MINK1 PUS7 LMTK2 SNAP29 BAIAP2L1 SRSF1 TTYH3 ARHGAP42 CD151 DNAJA1 PTPRA FASN SH2B2 RIOK3 GRSF1 CD53 DNAJB14 SSBP1 KHSRP ZHX3 MVP EIF4H UBAP2 LAPTM4A ARCN1 PTPRF DOCK1 SACK1B PLEKHS1 STXBP3 MED6 ZNF727 ARHGEF5 SMG9 FARP2 CCT4 ERC1 CAP1 ARFGAP1 AMOTL2 CSTB KAZN PIGB WDR37 TJP3 F11R SPEN OSMR EIF3M SCEL NFYA IL6ST ATG3 SRRT TKFC KRTAP24-1 FGD6 CABLES1 TACC3 YIPF5 MUC16 ANKRD39 PKP3 TMEM51 SCRIB SCAMP4 SLC4A2 IDH1 JCAD GSDMD ELFN2 DHRS1 PTBP3 FUBP1 PKHD1 ROR1 ANO1 USP43 ALMS1 ITGB6 MYH9 KMT5A TIAM1 MBP GIT1 ADD3 SRP68 TYK2 NPM1 KLK10 ASS1 TDRD7 GRB2 CLEC12A ARK2N RPS10 HSPD1 SPATA2L STAT6 NOTCH2 KDF1 PLIN3 LYN PI4KA KRT18 WARS1 STAT3 SNW1 DHX36 RIMS3 IFIT5 ATG2B PPFIA3 TOM1 FRMPD3 ACOT7 SLC4A7 SPRY2 PDCD6IP SARS1 MARVELD2 PTPRJ FIGNL1 RPS29 ITGA6 DLG1 SLC20A2 ERBB2 LUZP1 GRIP1 EVPL ATP5PD C1R ACSL4 SEPTIN2 PDLIM5 HNRNPK RFFL SEMA5B MYL6 TMOD3 GAB1 AP3D1 BCLAF1 PPP1R16A PKP2 TMC5 TOM1L2 SDCBP CFAP298 LONP1 GOLGA5 CDH5 ARHGAP12 SEPTIN9 AP2B1 MED17 NKAP COPE HDLBP TPT1 SH2D4A TRPM6 FNBP1L UBA1 MYT1L RABGAP1 MYO1E PALM2AKAP2 ERRFI1 PLEKHA1 TRAP1 PPL ITGB4 DVL1 LIMA1 ASAP2 DDX42 TPD52L2 GCLC PKP4 EZR STX6 MAP3K15 PTPRE DNAL4 DDX17 DOK1 PTPRH SPTBN1 CLDN4 CEP170B CEP44 KRT13 ITGA3 RAB34 ZBTB3 UBE3A COTL1 GAB2 CDH11 PSEN1 CDC42BPA MAPK1 PGK1 NXF1 MRTFB ATP13A1 NEGR1 DGKA MYO6 ZNF782 NOA1 SGMS2 PRKDC RAB13 PSMA5 RAD23B IFT43 PCDH1 PPP1R11 HSH2D EEF1A2 TAB3 TAGLN2 PHB2 EPHB2 ABRAXAS2 CPSF7 TEX2 IL13RA1 SFPQ IQSEC1 PSMB8 TATDN2 MYOM1 LMBRD2 EHBP1L1 ARAP1 SH2D3A LAD1 KANK2 VIM LHX8 SHC1 FAM114A1 IQGAP3 SDC1 PPP1R14B NANS PLCG1 STAT2 BCAR3 ICAM2 CDC42EP1 SLC39A6 TBC1D22B VPS4B SNUPN HNRNPA2B1 PCNX3 KCNH4 PAXIP1 CLMP CLDN7 LSR YES1 WDR59 KLC1 ARPIN MTCL1 PRKCI CSK COPB1 TGM2 LYSMD2 CRYBG3 STAM2 NFAT5 KIDINS220 ABI1 SESN2 TRIM42 SLC7A6 RPS6 CIRBP PAPSS1 PCDH7 MPZL1 PLXNA1 ZNF598 C6orf132 FAM76A ASAP1 PCNX1 SERBP1 RHBDF1 ROS1 CRKL PSMC5 KAT6A PDXDC1 SIRPA SRSF9 AGFG1 KIF1B LGR4 PPP1R9A PRRG4 SIPA1L1 PTTG1IP COQ3 SPRED1 PPP1R12A CLTC DCTPP1 ARFGAP2 ARL13B QARS1 ACACA NUDCD2 HNRNPA0 ARL6IP5 USP6NL EPS8 RPL8 CEP152 RBM3 SYNE1 LDHA ZDHHC20 EIF3F TFF3 IQGAP1 PDZD11 HSPA9 PRKAA1 ERBB3 SNTB1 PTPN11 CNOT12 CRIP2 PKM POLI SPMAP2 CBL PSMB2 PATJ FLVCR1 ACSM3 TXNIP SUGT1 IL1RAP KIRREL1 GOLGA3 BAG3 JAG2 C12orf60 RBM10 SLC25A5 SORD OTULIN CDA EIF4B SNRNP70 FRS2 CXADR USP25 VAV1 DDR1 PALS1 PSMA2 SYAP1 FRMD4B UQCC2 CAPRIN1 FBXO6 PRMT1 FLNC TNS3 MTTP RIN1 ENO1 DSP ELMO2 TRIM29 YTHDF2 TRA2B RBM4 MAP4 SVBP EDC4 LACTB2 TIA1 TJAP1 CYSRT1 G6PD MDH2 LRP6 MACF1 PTGES PLXNB2 IL17D NECTIN1 PIK3CB ITSN2 EPHB4 TRIP6 EPPK1 LIME1 SLC34A2 PARD6B EIF3J PDAP1 DCBLD2 ACAP2 RYR2 RHBDF2 HSP90AA1 SMG6 SLC50A1 PPP1R13L TUBGCP2 SLC9A1 VAV2 LIN7B C5orf15 OCRL DOCK11 HDGF EIF4G2 UTP15 NAXD ARHGAP39 HRH1 APH1A SRRM1 STIP1 SHROOM3 PTPN18 EPB41L4B PSTPIP2 PRRC2A ADAM10 IRS1 PRKCD RAPGEF6 ATP1A1 GJA4 TTC9C ADAM9 CLPX TJP2 KIAA1671 EPS8L2 NUP214 LDLR EEF2K SEMA4C TUBB4B GBF1 SLC12A4 C11orf58 SEC16A CDC42BPB PARD3 PDXK NHSL3 PLEKHA7 SPAG17 HNRNPA1 FUCA2 GNE SERPINB3 PDLIM1 CAV1 ARVCF KHDRBS1 RRM2B RAB7A DNAJC5 SPRY1 BLTP1 GMDS CYP3A43 CDK5 PSD3 KRT19 MILR1 TKT FGFRL1 SYTL1 DAPP1 ESYT1 IFIT3 PHEX ARHGDIB JUP HYCC1 APLP2 DAZAP2 HOOK1 APP MAP1B ARPC3 PMCH FLII EFNB1 CAVIN1 C2CD3 ANXA1 CC2D2A SLC20A1 TEC KTN1 SLC26A1 BCAR1 CELSR3 CCNL1 ARAF AFDN RBM15 KRT7 MET GREB1 TARBP1 ABHD18 CAVIN2 EIF2S1 SNX12 RBM47 PAG1 PFN1 KATNB1 TMEM106B ABI2 FLNB FAM13A FCHSD2 ARHGAP35 DSG2 VASP USP53 GOPC NUCLEOLIN MAPK3 ACTN4 COPS5 CAPN1 DLD CCDC196 ADAMTS5 LRRC47
Column: mct-23-0218_supplementary_table_s5_suppst5.xlsx-Sheet1-Unnamed_1
Caption: The complete list of identified phosphopeptides after pY enrichment in crizotinib vs DMSO treated CUTO28 cells with fold changes and p-value calculation  Click here for additional data file

Genes (801): RNPS1 ERRFI1 LTAP1 SRSF7 IMMT TTLL4 PELO LYN RBM14 PPL EIF4B SCAMP3 CDCP1 CLDN4 XRCC6 OAT AFDN NUB1 EPS15 HNRNPA0 SNW1 TAF15 NAMPT SLITRK4 PLEKHG1 ARVCF CSTF1 MCM5 NIT2 GANAB PLEKHA6 SLC25A5 SRRM2 ZNF185 PRPF31 ZDHHC18 SDC4 MFAP3 CUL3 SNX9 PLA2G4A SHANK2 ENOPH1 ITSN2 CDC42EP3 SPRY2 SDAD1 EPPK1 TBC1D30 KHDRBS1 IGF2BP2 G6PD POLR2A CNN2 CD99L2 PRMT1 CTXN1 MPHOSPH8 ESYT2 SLC12A4 ZCCHC3 ELOVL4 BANK1 RBFOX2 HGS CHMP5 NOTCH2 SYNCRIP AP2B1 RABGAP1 HNRNPM NSMCE3 RHOA GRID1 MED17 DDI2 HDAC2 NRAP ATP6V0D1 DDX5 UBAP2L FGD4 PECR PABPN1 SRSF6 ORAI1 PRPF6 PTBP1 KIF23 ALK MERTK RGS17 ACTR3 FLII DBI CDV3 LMNB2 PTCD3 HIPK3 LPP PTPRK ATP8B1 PPP1R14B ASS1 DLD KRT8 ZDHHC5 DCBLD2 RIPK1 IRS2 DNAJC5 ACAP2 YBX1 EHMT2 PPP1R12A ZDHHC8 ASPH HSPA4 BCLAF1 COPG1 PXDN SMC3 RNF25 NUMA1 MAP7D3 PAG1 ENSA PSMA2 GRB10 ANK3 EPHB4 AGR2 TAOK1 SLC9D1 SLC7A6 RASA1 APP CTNNB1 HSPD1 SF3A1 ATP1A1 VASP C5orf15 TNS3 DOCK9 CLTC EPHA2 MILR1 EIF3D ASAP2 SLC20A2 TSPAN3 SLC12A6 RBM47 ANO1 PTPN11 SRRT RPS3 OTUD4 MTA2 LDLR TXNRD2 QARS1 PIK3C2B BDH1 GAB1 SLC9A1 ELMO2 SIPA1L1 VTA1 SIGIRR TXNRD1 GPA33 OCLN GMDS FLNB MST1R PDLIM1 CLDN3 UTP15 ZC3HAV1 SF3B4 TXNIP EPN3 DCP1B ERP29 CAV1 BCL9L FAM168B PSMA6 F11R SLC6A6 CELSR2 SCEL GAB2 PGK1 CTNNA1 EPS8L1 EML4 ABI1 MFGE8 HNRNPUL2 PLEC PTPRB BCAR1 NDUFS7 IL4R FRK GOLGA4 EXOSC1 STAM2 CRIP2 LMNA SAFB ATOSA RBMX KIAA1217 ITGB5 NIPSNAP1 PDLIM5 USP6NL KIRREL1 SLC7A11 DSC2 MAPK13 SHC3 PIK3R3 POLR1B FUCA2 FBXL13 RYR2 DSG2 PTPN18 CDC23 PPP1CA PIK3C2A SFPQ HNRNPUL1 NECTIN2 PHPT1 EIF3B SNU13 TUBGCP2 TIAM1 PHB1 TPT1 CRKL ITPA HECW1 CTBP2 PTTG1IP EPHA1 DCAF7 GPD2 ROBO1 BPTF PDHA1 IDH1 PTK2 SLC4A7 LILRB4 VDAC2 EIF3L TPX2 POLR2G TJP2 KIF20A WRNIP1 PCNX1 CLDN7 RHBDF1 PARK7 ARHGEF16 PTBP3 MICAL2 LCK ARHGAP39 KRT19 VAV1 UNC5D HDLBP GLUL MTMR10 ANAPC7 MYO6 SAFB2 SEMA4B STRBP PSD3 PNPT1 SRRM1 BCAR3 SUCLG2 ADGRL2 HRH1 LMO7 NUDT21 DAZAP2 CLDN9 CBLB TAGLN2 EPB41L4B BAG3 CRB3 ZRANB3 SACK1H CLASP2 DHX9 FER STX6 NHSL3 PXN PRKCD GDI2 ARCN1 TMC5 RAB35 HIBADH USP20 ARAF PKHD1 UGDH VWA8 TOM1 CDH1 LSR RAB13 PPM1G PI4KA EPB41L2 SPRY1 PCDH1 NECTIN1 PMEPA1 CXADR EPN2 HNRNPH3 SACK1B LAMTOR1 SND1 ROR1 EPHA7 PAXIP1 GADD45GIP1 GTF2F2 TOM1L2 CASKIN2 TNS1 PSMD5 TUBB4B GRB2 SYAP1 LURAP1L SEPTIN9 DSP ATXN2L EFNB1 NCK1 TRIM42 CNNM1 EPB41L5 RBM12B PTK2B TPBG RPLP2 TC2N EEIG1 MAP7 FNBP1L IRS1 ACOT7 TDRD6 PLIN3 CAP1 MISP TRIM28 SLITRK5 SH2D3A CAT CPSF3 TPRN EPB41L1 PALS1 SF3B6 YES1 ATP5PD TRAP1 SPRED2 SMARCD1 PTK6 NHSL1 LDHA ELP3 MUC16 ERBIN GTF2E1 CAPN1 FAF2 GOLGA3 APLP2 DNMT1 RPL15 KCNQ5 CYSRT1 ARHGAP12 PSMB6 FRMD6 PSMB4 SEMA4C KIF26B VCPIP1 EIF4H CNOT12 TDRD15 CEACAM3 MCM7 HNRNPK ADGRG6 MAPK3 PSMD14 GASK1A BAIAP2L1 SLC1A5 PRELID1 WDR59 EPHB2 AQR MDH2 RPS10 AGTRAP SACK1A SNTB1 CORO1C GRB7 GART TYK2 ABLIM3 PPP1R18 S100A16 SQOR UBASH3B PRKAA1 SERINC5 PCDH7 ARHGAP35 OSMR TUBB ARPC3 ARHGDIB CUEDC2 NOB1 UBE3A FUS PLCB1 RAB34 SEPTIN7 CARHSP1 GPRC5C LASP1 FBP1 ARHGAP5 REXO2 PLCG1 MRPL22 FRS3 ARHGEF2 WDR36 TLN1 ADGRL1 ERH ADAM10 TMEM63A SON ARHGAP32 SSBP1 SNAP29 HSPA9 DAZAP1 SPTAN1 DCBLD1 RARS1 CDK5 NAXD TJP3 NUDCD2 NEDD9 KMT5A ZNF891 SPAG17 RNASEH2B FKBP8 HNRNPA3 ARFGAP3 ITSN1 ARHGEF5 SPRY4 FARP2 TJP1 CBR1 SNRNP70 PARM1 STAT3 SRSF3 C6orf132 TMEM51 VDAC1 ZDHHC20 RHOT1 EIF3I RFFL ARHGAP42 ATP5PO SNAP23 ABHD17C GCLC SLC44A2 APH1A SV2A DOK1 CRK DCXR WDR3 AHNAK PACSIN2 UBAP2 DHRS1 PPP1CB IL13RA1 TTYH3 MPRIP STOML2 CTTN LIMA1 NDUFB10 NWD1 PTPRJ ADAM9 CLDN10 ARAP2 DCUN1D5 ERBB2 FGFRL1 BAZ1A SUPT5H SRSF1 PKM RBM15 CBL HSP90B1 ATIC ABI2 CYSTM1 NABP2 ITGA3 CMTM4 RPL36AL DBNL GNAS HOXD4 AGPS LDHB RPSA MAPK12 MINK1 RAN PFN1 UBXN6 CHRAC1 ANKRD26 PRRC2C PLEKHA7 CRIP1 DAPP1 SLC25A1 CLDN1 PLXNA1 MTSS2 AHNAK2 DLG5 MARVELD2 MAPK14 RALGPS2 PTPN2 NXF1 PPP1R13L PCNX3 PRP4K LRP6 CILK1 CPD TIA1 ACTR6 HNRNPA1 TRA2B MRPS17 MAEA HYCC1 PEAK1 NUCLEOLIN ESYT1 SNX27 PLEKHA1 SIRPA CGN PKP3 PTPRE ITGB4 SMARCD2 UTRN SACS AGFG1 MYH9 RPS6 FLCN TRIOBP PRAG1 IGF1R PIK3CB LRP11 SEC24B PKP4 MTM1 CANX HSP90AB1 MYO1E CYCS AJM1 DDX3X MIMS1 ACOX1 TNS2 RHOBTB3 UQCC2 PKN2 ZBTB3 CXCR4 MAGI1 DRC10 TARS1 LAPTM5 FLOT2 TRIB2 S100A11 PIK3R1 SH2B2 RAPH1 FLVCR1 RBM15B SLITRK6 EFR3B RUVBL2 KRIT1 NRP1 BCR MPZL1 EXPH5 SDC3 EXOSC6 RECQL4 HNRNPC HNRNPL SHB SYTL1 BMPR2 RPL36A MAP4K4 RPL38 INPPL1 DHX36 ABR RIN1 MAPK1 VCL PDXDC1 EPS8 KRT7 JUP KAT2A IVD IFNGR1 SUCLA2 EGFR MYO10 VPS8 EPHA4 SNX6 KTN1 SGMS2 ADD3 SF3A3 SDCBP YJU2 CDK1 SHMT2 PDE8A ARAP1 MET ERBB3 DYNLL2 NEGR1 TNFRSF1A IMP4 HNRNPU RACK1 ELFN2 HSP90AA1 PTPN6 PYGB EPB41 BCKDHA CD2AP SLC12A2 EIF2S1 SRSF9 KRT18 NMNAT1 MATR3 U2AF2 HSPE1 CRCP BROX FRS2 HK1 PHB2 EPHB3 DDR1 PSMB5 SUMO1 EFNB2 SPTBN1 PALLD PHLDB2 EFNB3 MKS1 ITGB1 MUC1 WEE1 PDZD11 NECTIN4 BCS1L MAP4K3 NIT1 CD46 SDC1 GPRC5A SRSF2 TFRC ARHGDIA PTPRA BAIAP2 PSMB2 PFKFB3 HACD3 NUP93 PLEKHA5 SDC2 SCAMP4 DGKA SH2D4A VDAC3 HMGCL ATP5PB GAREM1 DOCK1 INPP5K NFE2L1 SPDEF MARK3 PRKD2 TMEM169 WIPF2 SYK NT5DC3 DPYSL3 TGM1 PKP2 USP34 SPRED1 FERMT2 DDB1 CWC15 SHC1 HNRNPA2B1 SCRIB EZR FLOT1 CDC42EP1 NDC80 GSDMD SLC38A2 TNK2 LEMD2 SIPA1L3 CDCA2 PTGES PARD3 CLOCK PIK3R2 RALY CKAP2L SRCIN1
Column: mct-23-0218_supplementary_table_s3_suppst3.xlsx-Sheet1-Unnamed_1
Caption: The complete list of identified phosphopeptides after pY enrichment in crizotinib vs DMSO treated H3122 cells with fold changes and p-value calculation  Click here for additional data file

Paper: PMC10762338
